Paper: PMC6464127
Source: Rummagene, which extracts columns of genes from supplementary tables. Genes are given as human symbols even where the study used another organism, and not in the table's order.

Column: v1.xml-Table_3-Genes
Genes (12): ADAM33, CSF2, CYP1A1, DPP10, IL13, IL4R, IL6, ORMDL3, PTGS2, SPINK5, TNF, TSLP

Column: v1.xml-Table_4-Gene
Genes (9): ADAM33, CSF2, CYP1A1, IL4R, ORMDL3, PTGS2, SPINK5, TNF, TSLP
